Paper: PMC5115731
Source: Rummagene, which extracts columns of genes from supplementary tables. Genes are given as human symbols even where the study used another organism, and not in the table's order.

Column: ja6b06645_si_002.xlsx-Das-ACT_1a_all-Unnamed_1
Caption: ja6b06645_si_002.xlsx
Genes (291): AARS1 ABCE1 ACACA ACADM ACAT1 ACLY ACTB ACTN4 AGK AHCY AIFM1 AKR1C3 ALB ALDH1A1 ALDOA ANXA1 ANXA2 ASNS ATAD3A ATP2A2 ATP5F1A ATP5F1B ATP6V1A BSG BTK CALR CAND1 CANX CAPN1 CCT2 CCT3 CCT4 CCT5 CCT6A CCT7 CCT8 CD63 CDC37 CKB CLIC1 CS CSE1L CSK CTSB CTSD DARS1 DDB1 DDOST DDX21 DDX5 DHX9 DIAPH1 DLAT DLD DSG1 EEF1A1 EEF1G EEF2 EIF3B EIF4A1 EIF4A3 EIF5A EMC1 ENO1 EPHX1 EPHX2 ESYT1 ETF1 EZR FASN FECH FERMT3 FH FKBP4 FLNA FSCN1 G6PD GANAB GAPDH GART GDI2 GFOD2 GLRX3 GLUD1 GOT1 GOT2 GPI GSS GSTO1 GSTP1 HADHA HARS1 HBE1 HBG1 HBZ HLCS HMBS HMOX2 HNRNPA1 HNRNPA2B1 HNRNPA3 HNRNPAB HNRNPC HNRNPD HNRNPH1 HNRNPK HNRNPM HNRNPR HNRNPU HSD17B4 HSP90AA1 HSP90AB1 HSP90B1 HSPA4 HSPA5 HSPA8 HSPA9 HSPB1 HSPD1 HSPH1 HYOU1 IARS1 IGF2BP1 ILF2 ILF3 IMMT IMPDH2 ITGB1 KARS1 KPNA2 KPNB1 KRT1 KRT10 KRT13 KRT14 KRT16 KRT17 KRT2 KRT5 KRT6A KRT6B KRT8 KRT9 LDHA LDHB LMNA LMNB1 LMNB2 LONP1 LRPPRC LRRC47 LRRC59 LYN MAP4 MAPK14 MAT2A MATR3 MCCC1 MDH1 MDH2 MPP1 MSN MTHFD1 NAP1L1 NARS1 NASP NME1 NPEPPS NPM1 NQO2 NSDHL NUCLEOLIN NUDC OAT OLA1 P4HB PA2G4 PABPC1 PABPC4 PAICS PC PCBP1 PCBP2 PCCA PCCB PCYOX1 PDCD6IP PDIA3 PDIA4 PDIA6 PFN1 PGD PGK1 PGRMC2 PHGDH PKM PLD3 PLIN3 POR PPA1 PPAT PPIA PPP2R1A PRDX1 PRDX2 PRDX4 PRDX6 PRKCSH PSAP PSMC5 PSMD1 PSMD11 PSMD13 PSMD2 PSMD3 PSMD5 PYGM RAB11B RAB1A RAB5C RAB7A RAN RAP1B RCC2 RNASET2 RNH1 RPL4 RPLP0 RPN1 RPS27A RPS3 RPSA RTN4 RUVBL1 RUVBL2 SACM1L SCARB1 SCARB2 SCCPDH SERPINB6 SF3A1 SF3B3 SHMT2 SLC1A5 SLC25A24 SLC25A5 SLC2A1 SLC3A2 SND1 SSB SSR1 ST13 STIP1 STT3A SYNCRIP TALDO1 TARS1 TCP1 TFRC TIMM44 TKT TLN1 TMPO TOMM40 TPI1 TRAP1 TRIM28 TUBA1B TUBB TUBB4B TUBB6 TUFM TXNDC5 UBA1 UBA2 UROD USP14 VARS1 VAT1 VCL VCP VDAC1 VDAC2 VIM WARS1 XRCC6 YARS1 YES1 YWHAE YWHAQ YWHAZ

Column: ja6b06645_si_002.xlsx-Das-DA_2a_all-Unnamed_1
Caption: ja6b06645_si_002.xlsx
Genes (304): AARS1 ABL1 ACACA ACAT1 ACTB ACTN4 ADK AGK AHCY AIFM1 ALB ALDH1A1 ALDOA ANXA1 ANXA2 APMAP ASAH1 ASNS ATAD3A ATP2A2 ATP5F1A ATP5F1B BAIAP2 BSG BTK BZW2 CALR CALU CAND1 CANX CAP1 CAPZA1 CCT2 CCT3 CCT4 CCT5 CCT6A CCT7 CCT8 CD36 CD63 CDC37 CKB CLIC1 CS CSE1L CSK CTSD DCD DCTN2 DDB1 DDOST DDX5 DHX15 DHX9 DLAT DPP7 DSG1 DSP EEF1A1 EEF1G EEF2 EIF3B EIF3G EIF4A1 ELAVL1 ENO1 EPHX1 ETF1 EZR FARSB FECH FERMT3 FH FKBP4 FLG2 FSCN1 G6PD GANAB GAPDH GART GDI2 GET3 GGH GLA GLB1 GLRX3 GLUD1 GOT1 GOT2 GPI GSTO1 GSTP1 HADHA HARS1 HBE1 HBG2 HBZ HEXA HLCS HMOX2 HNRNPA1 HNRNPA2B1 HNRNPA3 HNRNPAB HNRNPC HNRNPD HNRNPF HNRNPH1 HNRNPK HNRNPM HNRNPR HNRNPU HRNR HSD17B4 HSP90AA1 HSP90AB1 HSP90B1 HSPA4 HSPA5 HSPA8 HSPA9 HSPB1 HSPD1 HYOU1 IDH2 IGF2BP1 ILF2 ILF3 IMMT IMPDH2 JUP KARS1 KHDRBS1 KIT KPNA2 KPNB1 KRT1 KRT10 KRT13 KRT14 KRT16 KRT17 KRT18 KRT2 KRT4 KRT5 KRT6A KRT6B KRT77 KRT78 KRT8 KRT9 LAMP1 LAMP2 LDHA LDHB LETM1 LMAN1 LMNA LMNB1 LMNB2 LONP1 LRPPRC LRRC59 LYN MAPK14 MAPKAPK2 MAT2A MCCC1 MDH2 MPP1 MSN MTCH2 MTDH MTHFD1 NAP1L1 NAP1L4 NARS1 NASP NCSTN NME1 NPC1 NPEPPS NPM1 NUCLEOLIN NUDC OAT P4HB PA2G4 PABPC1 PABPC4 PAICS PC PCBP1 PCBP2 PCCA PCCB PCYOX1 PCYOX1L PDCD6IP PDIA3 PDIA4 PDIA6 PGD PGK1 PGRMC2 PHB2 PHGDH PIGK PKM PLD3 PLIN3 POR PPA1 PPAT PPIA PPP2R1A PPT1 PRCP PRDX1 PRDX2 PRDX4 PRKCSH PSAP PSMD11 PSMD13 PSMD2 PSMD3 PSMD5 RAB15 RAD23A RALY RAN RBMX RIPK2 RNASET2 RNH1 RPL4 RPL7 RPLP0 RPN1 RPN2 RPS27A RPS3 RPSA RRM1 RTN4 RUVBL1 RUVBL2 SCARB1 SCARB2 SCCPDH SEC11A SERPINB6 SET SHMT2 SLC1A5 SLC25A24 SLC25A5 SLC2A1 SLC3A2 SND1 SSB SSR1 ST13 STIP1 STT3A SYNCRIP TARS1 TCP1 TFRC TIMM44 TKT TLN1 TMED9 TMPO TOMM22 TOMM40 TPP1 TRAP1 TRIM28 TUBB TUBB4B TUBB6 TUFM UBA1 USP14 VARS1 VAT1 VCL VCP VDAC1 VDAC2 VDAC3 VIM VPS35 WARS1 XPO1 XRCC6 YARS1 YES1 YWHAZ ZMPSTE24

Column: ja6b06645_si_002.xlsx-JQ1-ACT_4a-Unnamed_1
Caption: ja6b06645_si_002.xlsx
Genes (216): AARS1 ABCE1 ACACA ACAT1 ACTB ACTN4 AHCY ALB ALDH2 ALDOA ANXA1 ANXA2 APOD ASNS ATAD3B ATP5F1A ATP5F1B ATP6V1A AZGP1 BRD2 BRD3 BRD4 CA6 CALR CAP1 CCT2 CCT3 CCT4 CCT5 CCT6A CCT7 CCT8 CDC37 CKB CSE1L CST4 DARS1 DDB1 DDX39B DDX5 DHX9 DLAT DLD DSC1 DSG1 DSP EEF1A1 EEF1G EEF2 EIF4A1 EIF4A3 ENO1 EPHX1 EPHX2 EPRS1 ETF1 EZR FARSB FERMT3 FH FKBP4 FLG2 FLNA FSCN1 G6PD GANAB GAPDH GART GDI2 GFPT1 GLRX3 GLUD1 GOT1 GOT2 GPI HADHA HARS1 HBZ HLCS HNRNPA1 HNRNPA2B1 HNRNPA3 HNRNPC HNRNPD HNRNPF HNRNPK HNRNPM HNRNPU HRNR HSP90AA1 HSP90AB1 HSP90B1 HSPA1A HSPA4 HSPA5 HSPA8 HSPA9 HSPD1 HYOU1 IDH1 IGF2BP1 ILF2 IMPDH2 JUP KARS1 KPNB1 KPRP KRT1 KRT10 KRT13 KRT14 KRT16 KRT17 KRT2 KRT4 KRT5 KRT6A KRT6B KRT83 KRT9 LDHA LMNA LMNB1 LONP1 LRPPRC MCCC1 MCCC2 MCM3 MCM6 MCM7 MSN MTHFD1 NARS1 NASP NPEPPS NUCLEOLIN NUDC OAT OLA1 P4HB PA2G4 PABPC1 PABPC4 PAICS PC PCBP1 PCCA PCCB PCYOX1 PDCD6IP PDIA3 PDIA4 PDIA6 PGD PGK1 PHGDH PIGR PKM PLIN3 PPIA PPP2R1A PRDX1 PRMT5 PSAT1 PSMC3 PSMD11 PSMD13 PSMD2 PTBP1 PYGM RANGAP1 RNH1 RPLP0 RPN1 RPS27A RPSA RTN4 RUVBL1 RUVBL2 SCCPDH SF3B3 SHMT2 SSB ST13 STIP1 SYNCRIP TARS1 TCP1 TFRC TIMM44 TKT TLN1 TMPO TRAP1 TRIM28 TTLL12 TUBA1B TUBB TUBB4B TUFM UBA1 UQCRC1 USP14 VARS1 VAT1 VCL VCP VDAC2 VIM VPS35 WARS1 XRCC5 XRCC6 YARS1 YWHAE ZG16B

Column: ja6b06645_si_002.xlsx-JQ1-DA_5a-Unnamed_1
Caption: ja6b06645_si_002.xlsx
Genes (218): AARS1 ACACA ACAT1 ACTB ACTN4 AHCY ALB ALDOA AMY1B ANXA1 ANXA2 ASNS ATIC ATP5F1A ATP5F1B BRD2 BRD3 BRD4 CALR CALU CANX CAP1 CCT2 CCT3 CCT4 CCT5 CCT6A CCT7 CCT8 CDC37 CKB CS CSE1L CTSD DARS1 DDB1 DDX39B DDX5 DHX9 DLAT DLD DSC1 DSG1 DSP EEF1A1 EEF1G EEF2 EIF2S3 EIF3B EIF4A1 EIF5 ENO1 ERAP1 ETF1 EZR FARSB FERMT3 FH FKBP4 FKBP9 FLG2 FLNA FSCN1 G6PD GANAB GAPDH GART GDI2 GLUD1 GMPS GOT1 GSTP1 HADHA HARS1 HBE1 HBG1 HBZ HLCS HNRNPA1 HNRNPA2B1 HNRNPA3 HNRNPC HNRNPD HNRNPH1 HNRNPK HNRNPM HNRNPR HNRNPU HRNR HSP90AA1 HSP90AB1 HSP90B1 HSPA1A HSPA4 HSPA5 HSPA8 HSPA9 HSPD1 HSPH1 HYOU1 IDH1 IGF2BP1 ILF2 ILF3 IMPDH2 JUP KPNA2 KPNB1 KRT1 KRT10 KRT13 KRT14 KRT16 KRT17 KRT18 KRT2 KRT4 KRT5 KRT6A KRT6B KRT78 KRT8 KRT9 LDHA LDHB LMAN1 LMNA LMNB1 LONP1 LRPPRC MCCC1 MCCC2 MCM7 MDH2 MSN NAP1L1 NARS1 NASP NME1 NPEPPS NUCB1 NUCB2 NUCLEOLIN OAT P4HA1 P4HB PA2G4 PABPC1 PABPC4 PAICS PC PCCA PCCB PCYOX1 PDCD6IP PDIA3 PDIA4 PDIA6 PGD PGK1 PHGDH PITRM1 PKM PLD3 PMPCA PPIA PPP2R1A PRCP PRDX1 PSAP PSMA6 PSMB2 PSMD11 PSMD2 PSMD3 PUF60 PYGM RAN RCC2 RNH1 RPN1 RPS27A RPSA RTN4 RUVBL1 RUVBL2 SF3B3 SHMT2 SND1 SSB SSR1 ST13 STAT5A STIP1 SYNCRIP TARS1 TCP1 TKT TLN1 TMPO TOMM70 TRAP1 TUBA1B TUBB TUBB4B TUFM UBA1 VARS1 VCL VCP VDAC2 VIM VPS35 WARS1 XRCC6 YARS1 YWHAZ ZMPSTE24
